Paper: PMC8392495
Gene lists read by software from the paper's tables and supplementary files (Rummagene). Names were converted to human gene symbols, whatever the organism studied; row order is not kept.

Column: cells-10-02025.nxml--Target
Caption: physioxia-responsive proteins identified in each particular cell line is available as Supplementary data. Furthermore, **Table 2**  The list of HIF-1α targets being differentially expressed in Ri-1, U2904, and U2932 cell lines under hypoxia. FC- fold changeALDH6A1ALDH7A1PFKLPDK1BCAT2PFKFB4HK2BNIP3LLDHAPFKFB3PGK1ALDOCPDCD4P4HA1CXCR4NPM1LGALS1GPIHMOX1ZEB1VIMEGLN1IRAK4
Genes (23): ALDH6A1, ALDH7A1, ALDOC, BCAT2, BNIP3L, CXCR4, EGLN1, GPI, HK2, HMOX1, IRAK4, LDHA, LGALS1, NPM1, P4HA1, PDCD4, PDK1, PFKFB3, PFKFB4, PFKL, PGK1, VIM, ZEB1
